Gene lists read by software from the paper's tables and supplementary files (Rummagene). Names were converted to human gene symbols, whatever the organism studied; row order is not kept.

Genes (11): MAP3K20, JUN, PDGFRA, RAC3, NRTN, MAP3K8, PTPRR, IGF1, GAPDH, PDGFD, DUSP2
Column: 41598_2024_Article_61302.nxml-Table_1-Gene_symbol

Genes (15): TTN, RB1, SYNE1, KMT2C, FAT4, MUC16, MACF1, TP53, EP300, KDM6A, KMT2D, RYR2, HMCN1, ARID1A, PIK3CA
Column: 41598_2024_61302_MOESM1_ESM.pdf-1-Unnamed_0

Genes (301): MAP3K8, MAP2K3, CD14, CDC25B, FLT3, MAP2K7, RET, ATF2, PRKCA, CACNG2, BDNF, FGF3, MAPK8, NGFR, CACNG8, EFNA1, CACNA1A, VEGFA, DUSP7, CRKL, MAP3K14, CACNG7, EGFR, MAP3K4, AKT2, NLK, ELK1, CACNA2D2, DDIT3, SRF, DUSP3, FGF17, JMJD7-PLA2G4B, RASGRP2, PGF, TRAF2, CACNA1C, FGF20, MAPK8IP1, MAPK10, DUSP5, DUSP2, TGFB1, PAK2, NTRK1, TGFBR2, PLA2G4B, CACNA2D1, STMN1, PLA2G4D, CACNG4, TRADD, CACNA1H, PLA2G4A, EFNA5, MAP3K3, PRKACA, AKT3, FGF21, IL1RAP, RAP1A, MAPK7, TNFRSF1A, MAP2K1, RASGRP1, ANGPT1, PPM1B, RPS6KA5, TAB1, FGF7, HSPA1L, IGF2, NTF3, MAP3K21, RASA1, MECOM, RASGRP4, FGFR2, IGF1R, MAP3K7, GADD45G, CRK, ARTN, FGF19, MYD88, CACNB1, STK3, JUND, TAOK3, PDGFRA, CDC42, MAPK13, AREG, TP53, GADD45B, FGFR4, MAPKAPK2, GRB2, PPM1A, MKNK2, RAPGEF2, FLT4, MAP2K5, ARAF, MAP4K2, NRTN, NFATC1, PTPRR, MAX, CACNA1E, MAPK8IP3, PSPN, TGFBR1, IL1R1, ELK4, CACNG1, CACNA2D3, FLNA, FGF18, FGF23, MAPK12, KDR, MYC, DUSP16, DAXX, CACNA1D, PPP3R1, NFKB1, TAB2, ERBB2, DUSP9, FLT3LG, FGF1, MAP2K6, CACNA1F, IRAK4, FAS, MAP2K4, RASGRP3, EFNA4, CACNA1S, PRKCG, PLA2G4C, KIT, TAOK1, RPS6KA4, VEGFD, EGF, MAP3K2, FGF16, IKBKG, MEF2C, PPP3CB, ATF4, PPP3CC, NTF4, PPP5C, MAP4K3, CACNA1B, DUSP8, NFKB2, IRAK1, SOS1, RPS6KA2, MAPK3, RELA, PDGFA, RPS6KA1, GADD45A, MAP3K5, NGF, PRKCB, FLT1, CSF1, HSPA1A, MRAS, DUSP10, ERBB4, RAF1, FGF6, FLNC, AKT1, CACNA1I, FOS, RRAS, HSPA8, MAP3K20, MET, IKBKB, FLNB, MAP3K10, HGF, NR4A1, DUSP4, CACNA2D4, HSPA6, MAP3K6, PRKACB, RASA2, CHUK, MAPKAPK3, CACNG6, NF1, DUSP1, PAK1, IGF1, RELB, HRAS, KITLG, STK4, MAP3K13, TAOK2, PDGFC, EFNA3, MAP2K2, MAPK8IP2, ANGPT4, MKNK1, INS, RPS6KA3, VEGFB, TEK, RAC2, TGFB2, PRKACG, RASGRF1, TNF, MAPK11, ARRB2, CACNB4, EPHA2, CSF1R, ERBB3, FGFR1, ANGPT2, INSR, MAP4K4, NTRK2, MAPK14, IL1A, PLA2G4F, PPP3CA, RPS6KA6, MAP3K9, RAC1, PDGFB, JUN, TGFB3, FASLG, BRAF, FGF2, CACNB2, CACNA1G, ARRB1, EREG, MAPKAPK5, PTPN5, CACNG3, NRAS, GNA12, LAMTOR3, RAC3, RASGRF2, GNG12, MAP4K1, MAPT, TGFA, VEGFC, PDGFRB, RRAS2, PLA2G4E, FGFR3, DUSP6, RAP1B, PPP3R2, MAPK9, TRAF6, FGF22, FGF9, MAP3K11, SOS2, FGF10, EFNA2, CACNG5, PDGFD, FGF4, FGF5, CACNB3, FGF8, PTPN7, ECSIT, IL1B, MAP3K1, GDNF, HSPB1, MAP3K12, NFATC3, MAPK1, HSPA1B, CASP3, KRAS
Column: 41598_2024_61302_MOESM4_ESM.xlsx-Sheet1-Supplementary_Table_S2_The_information_of_301_genes_related_to_MAPK

Genes (34): FOXP3, TNFRSF14, CD274, PDCD1LG2, CD28, CD86, CTLA4, ICOSLG, CD276, CD27, VTCN1, PDCD1, BTLA, GEM, CD83, IDO1, LAG3, CDK4, TNFRSF9, HAVCR2, CD80, CD160, TNFSF9, TNFRSF4, TNFSF4, TIGIT, FAS, PVR, CD48, NECTIN2, CD244, CD40LG, FASLG, VSIR
Column: 41598_2024_61302_MOESM5_ESM.xlsx-Sheet1-Supplementary_Table_S3_34_Results_of_the_analysis_of_differences_in_34_immune_checkpoints_between_high-_and_low-risk_groups

Paper: PMC11076554
